Paper: PMC12382473
Gene lists read by software from the paper's tables and supplementary files (Rummagene). Names were converted to human gene symbols, whatever the organism studied; row order is not kept.

Column: KADI_14_2548780.nxml-Table_1-Proteins_bound
Genes (5): STK38, WDR77, TCP1, PRMT5, STK38L
